Paper: PMC4653119
Gene lists read by software from the paper's tables and supplementary files (Rummagene). Names were converted to human gene symbols, whatever the organism studied; row order is not kept.

Column: 12263_2015_Article_506.nxml--Gene
Caption: The single-nucleotide polymorphisms (SNPs) with a corrected P value <0.05 are depicted in Table **2**  Regression analyses carried out with each SNP allele as a predictor and weight maintenance scores as outcome separately for males and femalesACANADAM12CCDC80COL12A1COL15A1COL23A1COL3A1FBLN5FBN1GPC1LAMA2LAMB1LAMC1MATN2NID2P4HA1PDIA4PDIA6POSTNTLL1COL14A1FN1PLOD2TLL2VCAN
Genes (20): ACAN, ADAM12, CCDC80, COL12A1, COL14A1, COL15A1, COL3A1, FBN1, GPC1, LAMA2, LAMC1, MATN2, NID2, P4HA1, PDIA4, PDIA6, PLOD2, TLL1, TLL2, VCAN
